Paper: PMC4019355
Gene lists read by software from the paper's tables and supplementary files (Rummagene). Names were converted to human gene symbols, whatever the organism studied; row order is not kept.

Column: 2047-9158-3-10.nxml--Locus
Caption: responsible for familiar PD. The most studied and known mutations are annotated in Table **1**  Known genetic mutations in PDPARK1 & PARK4PARK2PARK3PARK5PARK6PARK7PARK8PARK10PARK11
Genes (6): LRRK2 PINK1 GIGYF2 PRKN UCHL1 PARK7
